Paper: PMC13786050
Gene lists read by software from the paper's tables and supplementary files (Rummagene). Names were converted to human gene symbols, whatever the organism studied; row order is not kept.

Column: v1.xml-Table_1-Gene_name
Genes (13): BAD, BAX, BCL2, CASP3, CASP9, CAT, CCND1, CDK4, CDKN1A, IFI27, IL6, SOD1, TP53
